Paper: PMC3541329
Source: Rummagene, which extracts columns of genes from supplementary tables. Genes are given as human symbols even where the study used another organism, and not in the table's order.

Column: cib-5-607.nxml--Protein_name
Caption: www.plasmodb.org was investigated using ‘MCM’ as query. The results of this search presented in **Table 1**  Table 1. MCM family of Plasmodium falciparumMCM2MCM3MCM4MCM5MCM6MCM7MCM8MCM9
Genes (8): MCM2 MCM3 MCM4 MCM5 MCM6 MCM7 MCM8 MCM9
